Source: Rummagene, which extracts columns of genes from supplementary tables. Genes are given as human symbols even where the study used another organism, and not in the table's order.

Genes (96): ABL2, ADRB2, ALAS1, ANPEP, B3GALT2, BGN, BHLHE40, BMP2, CDCP1, CNKSR3, CXCL8, CYP1A1, DGKD, DHCR24, DHCR7, DOCK10, EGR1, EID3, EMP1, FBXL13, FERMT3, FLRT2, FN3KRP, FOXF1, G6PD, GABBR2, GCLM, GPR183, HBEGF, HMOX1, HSPG2, IFI44L, IFI6, IFNE, IL1A, IL1B, IL33, IPMK, ITGA11, ITPR2, KCNJ2, KLF2, KLF7, KYNU, LDB2, LIPG, LPXN, MALL, MGARP, MGP, MMP1, MPP4, NAV3, NEDD9, NFKBIZ, NQO1, NRCAM, OR2B3, PGD, PHF21A, PLAU, PLLP, PLXND1, PNP, POSTN, PTGR1, PTGS2, RND1, RPA4, S1PR3, SESN3, SLC3A2, SLC4A7, SLC6A6, SLC7A11, SLIT2, SOX18, SSH1, ST3GAL6, STC1, STRIP2, SULT1E1, SYNJ2, TFEC, TGFB2, TIPARP, TLNRD1, TLR4, TMEM200A, TNFAIP3, TOX, TRIB1, TXNRD1, YRDC, ZC3H12C, ZNF175
Column: Table_2.XLSX-Sheet1-Gene_Symbol
Caption: were downregulated. At the same time, 97 mRNAs were significantly differentially expressed (Figure 1B; **Supplementary Material 2**)  Click here for additional data file

Genes (10): CNKSR3, G6PD, ITGA11, MGP, MMP1, SESN3, SLC3A2, TLR4, TNFAIP3, TXNRD1
Column: fphys-12-655971.nxml--Unnamed_5
Caption: were differentially expressed: SESN3, SLC3A2, MGP, TLR4, TNFAIP3, MMP1, G6PD, ITGA11, CNKSR3, and TXNRD1 (**Table 1**)  Cis-Analysis of differentially expressed lncRNAsGene symbolSESN3SLC3A2MGPTLR4TNFAIP3MMP1G6PDITGA11CNKSR3TXNRD1

Paper: PMC8047408
